Paper: PMC12321874
Gene lists read by software from the paper's tables and supplementary files (Rummagene). Names were converted to human gene symbols, whatever the organism studied; row order is not kept.

Column: Data_Sheet_1.pdf-0-gene
Genes (36): MAP6, CHRNA3, HDAC1, MCM5, NPSR1, CD38, VWF, HTR2A, ACTB, XDH, QRSL1, TLR4, CALM1, CHI3L1, SORCS2, DRD3, CYP2E1, BCS1L, MTA2, OPRM1, SLC6A3, GLP1R, CD1D, PICALM, PCSK9, FGF2, ACACA, PDYN, GABRG2, CCKAR, EXT1, EZH2, SMR3A, GDAP1, SHBG, TNF

Column: Data_Sheet_1.pdf-1-TTC12
Genes (42): GRM5, NLN, GHSR, CNTN5, TLR3, GLI2, SNAP91, MT-CO2, CCL2, ERCC1, TBX19, TLR2, CHRNB3, TWIST1, HTR3B, AVP, PKD2L1, HCRT, ARSI, DMTN, ADRA1D, GGT1, CXCL10, CNTN6, NMUR2, APOL2, GRIN2B, SNCA, AHR, PDE4B, GPR39, CRP, CNR1, TLR6, DRD4, TACR1, PER2, NLRP3, TNFSF10, BAG3, TAS2R16, NR3C1

Column: Data_Sheet_1.pdf-2-P2RX4
Genes (42): ADH1A, LINC02210-CRHR1, SLC6A4, OPRK1, PIP5K1C, FSHB, FKBP5, PDE4A, PRKCI, COPE, ADH1C, PPM1G, ALDH1A1, COMT, ALDH2, PECAM1, NR1D1, CRH, TAS2R13, NMU, PNOC, TSPO, EBPL, FLT4, CAPS, BHLHE41, GPT, PIP4K2C, CALM2, LTBP3, RAC1, IL1B, FGFR1, ELK3, PTGS2, S100B, WASF1, CDS1, GLO1, ALK, HDAC9, BDNF

Column: Data_Sheet_1.pdf-3-ACE
Genes (42): ADH1B, DRD2, LXN, TAS2R38, TACR3, GAL, GABRA1, OPRL1, FUS, CLMP, ADRA1A, GPHN, CCR2, APOBEC3C, CHRNA4, BMAL2, CXCL8, MTHFR, DBT, CALM3, TMEM97, WASF2, TAC1, CRHR1, GABRA2, LHB, LEP, TPH2, PPARA, NOL3, ARHGAP22, HMGB1, CCL11, HTR3A, TF, CAST, CDK20, SMS, NPY, XIAP, ADH4, NTF3

Column: Data_Sheet_1.pdf-4-OXTR
Genes (42): NPY2R, DRD1, GABBR1, SAT1, HTR4, TPH1, CXCL12, MNAT1, OPN4, PIK3R1, DDX53, IGF1, CARTPT, ST18, GABRG1, CRHBP, THOP1, TCN1, RAB3D, UMOD, CHRNA5, BMS1, ZNF469, IL6, GDNF, SLC29A1, CPSF4, GRK3, CHM, IFNG, HTR7, GATA4, CLOCK, ANKK1, IAPP, REM1, CYP2D6, AKR1A1, IL10, BTG3, NRGN, LGALS1

Column: Data_Sheet_1.pdf-5-AGO2
Genes (42): MAOA, F2RL3, CHRNA3, SLC1A2, HTR1A, CES2, CRHR1, GRIA2, CLOCK, OR3A2, GAD1, KLHL5, BDNF, PIK3CD, C1QL2, ABCB1, RHOA, NPY2R, DRD2, CCR5, KCTD20, CHRM5, NCS1, SMARCA4, LRRC7, GPHN, ESR2, GCC1, PDYN, TAAR1, CHRNB4, TYK2, GAD2, EXTL3, SRCIN1, CREB1, GRM2, SMAD5, CNR1, EGR1, CACNA1D, BRD4

Column: Data_Sheet_1.pdf-6-STK38
Genes (42): NR3C1, TACR3, LINC02210-CRHR1, ARC, GDNF, BAZ1A, NTNG2, SMUG1, FGF2, COMT, CALM1, OPRL1, BCHE, SLC6A4, POMC, SMAD1, OPRK1, SLC6A3, GLI2, CARTPT, TLR3, MAP2K1, MAPK1, LEP, HTR2A, FAM53B, MANEA, SLC18A2, TLR4, SIGMAR1, CES1, FOS, NTNG1, CHRNA5, ADRA1A, CAMK2B, NGF, RPS6KA5, CHRNB3, ATP2C2, CDK5, DRD3

Column: Data_Sheet_1.pdf-7-NFAT5
Genes (42): NTRK2, CCSER1, DRD4, CALM2, DBH, ILK, PER1, DRD1, ATP9B, ICE2, HOMER1, ARRB2, PNOC, SMURF1, GABBR1, CD160, GABRG2, PER2, GHRL, PRL, TENM3, EHMT2, SYT13, GALR1, GABRA2, CAMK2A, CALY, OPRD1, OPN4, FOSB, CCKBR, NPS, HCRT, ADRB2, RUNX2, PRMT6, DNAH8, HTR1B, CRHR2, NLN, ANKK1, SMAD3

Column: Data_Sheet_1.pdf-8-MAPK3
Genes (42): GPSM1, SNCA, GRM5, WDHD1, TAC1, COL21A1, MC4R, SCARB1, HOMER2, PIK3CA, CRHBP, PIK3CB, NPY, CRH, SST, JUND, HMGB1, SPINT2, AVP, TPH2, CAMK4, HDAC5, CHRNA6, NSF, UMOD, APOL2, FDFT1, HCRTR1, HTR2C, CHRM4, GRIN1, HDAC4, MECP2, OPRM1, PIK3CG, KALRN, NCOR2, PAWR, GRIA1, RGS4, CDNF, NOL3

Column: Data_Sheet_1.pdf-9-GSTP1
Genes (42): HCRTR2, AKR1B10, ARRB1, CPD, CNR1, PPP1R1B, AKR1A1, APBB1, TYRP1, TPH1, SLC18A2, CARTPT, CHRNA1, NRXN1, CCAR1, GABRA4, CRH, DRD3, CHRNB3, OR2AG1, CHRNA9, CCK, TAC1, PLA2G1B, SEMA6A, ASCC1, CD40, NR3C1, GM2A, TAS2R38, DRD2, HCRT, CHRM2, DLG4, ARHGEF7, CACNA2D3, GRIA4, PTEN, GRIN3A, CAMK4, IKBKB, SLC6A4

Column: Data_Sheet_1.pdf-10-DRD1
Genes (42): GABRE, SLC6A3, GABRA2, CHAT, CHRND, LYSMD3, GAL, RGS2, HINT1, ALDH2, KANK1, WASF1, CYP2E1, EGLN2, TCF7L2, F2R, OPRK1, RAPGEF4, CHRNA4, CHRNG, IL1B, KMO, DRD4, CRHR1, NTRK2, NF2, FMO1, CRP, ARRB2, RHOA, RPTOR, CHRNA10, ACHE, NPY2R, GABARAP, FRMD4A, GRIK2, GABBR2, CHRNA2, SAGE1, NCAM1, GSTM1

Column: Data_Sheet_1.pdf-11-HTR3B
Genes (42): IL6, LCP1, AHR, TH, CAD, HPGDS, ANAPC1, PLA2G6, PLG, TTC12, CHRNB2, CHRNB4, DBH, CHRNA3, CYP2A13, NR4A3, PNPLA2, HTR2A, CSMD1, CHRNB1, ANKK1, ADH7, APP, ZCCHC14, CYP2B6, PON1, FTCD, ERBB4, NRXN3, GRM5, CHRNA7, PPARA, FN1, OPRM1, COMT, HTR3A, CLPTM1L, GRM7, NRG3, CYP2A6, CHRNA6, DNM1

Column: Data_Sheet_1.pdf-12-GRM2
Genes (42): CXCL8, GABBR1, DDC, FAAH, HCRT, MET, LINC02210-CRHR1, GALR1, ARSD, TAAR1, IL10, KCNJ6, IL6, AICDA, NAAA, FMO3, DRD5, CYP3A5, CHRNA5, CHRFAM7A, GSTT1, ADH1C, BDNF, CHRM1, DNMT3B, CD200R1, ZGPAT, DDX53, MAOA, C1QL1, TAS2R16, SHC3, ADH1B, TPH2, PLEKHG1, DAPK3, ACTB, NFKB1, ACE, TBPL1, RAPGEF3, SLCO3A1

Column: Data_Sheet_1.pdf-13-BCHE
Genes (40): GCG, AQP4, MDH2, TLR4, CLOCK, BDNF, FADD, MAT1A, GRIN2B, GRIN2A, SLC1A1, PIK3CB, OPRL1, PITX3, HCRT, OPRM1, ACAD8, PIK3CG, CCL28, NPSR1, NPS, GRIA1, TH, NR3C1, DRD2, CRH, PIK3CD, CLMP, GAL, ZCRB1, NOS1, TRPV1, MMP9, HCRTR1, ACAT1, TXN, CCKBR, ARL6IP5, COMMD3, LGALS1

Column: Data_Sheet_1.pdf-14-PIK3CA
Genes (42): SLC1A2, FGFR3, OPRK1, ELK3, PDYN, ADIPOQ, OPRM1, BCL2, OR2AG1, DRD1, NR4A2, ZNF804A, FOXO1, DLG4, CREB1, LEP, FAS, GRIN3B, SIRT1, ADH1B, NGF, CNR1, NTSR1, ABCB1, DRD4, MC2R, ANKS1B, FAAH, CCK, CARTPT, SLC6A3, FLAD1, GALR1, DNMT3A, CSNK1E, DBH, HTR1B, LRRFIP1, GRK5, EPHB1, MAPK8, BAX

Column: Data_Sheet_1.pdf-15-AGBL4
Genes (42): ANTXR2, DRD3, SLC6A2, RAPSN, SERPINA3, NTF4, HTR3A, ENO2, NTS, TPH2, AUTS2, ANKK1, GABRA2, NCAM1, CRHR1, ZNF611, GDNF, MUSK, SLC6A4, ALDH2, CEBPG, HNRNPH1, CRHBP, HTR3B, PENK, GRIN2B, DRD2, NTF3, BDNF, F2R, BRSK2, GLRA1, COMT, POMC, RGS9, ABAT, OPRD1, MAOA, NR3C2, CRHR2, TPTEP2-CSNK1E, EEF1A2

Column: Data_Sheet_1.pdf-16-GABRB3
Genes (41): NOS1, MMP9, FKBP5, NOS2, PER3, SLC6A4, ACE, COL18A1, RPS19, TCP1, CDK5, NPY1R, GPER1, RETN, REN, POSTN, ADIPOQ, NOS3, NT5E, HNRNPH2, NR3C2, CTSB, GAD1, GRM3, TPH1, MPDZ, GPR18, LGALS3, TSPO, HTR2A, EFEMP2, CLOCK, TNFRSF11B, GABRB2, CCDC42, GRIN3A, GRM2, GRIN2A, CTNNA2, CAMK2D, SAGE1
